Paper: PMC10807743
Source: Rummagene, which extracts columns of genes from supplementary tables. Genes are given as human symbols even where the study used another organism, and not in the table's order.

Column: jciinsight-8-172956-s163.xlsx-S6_DEG_-_IFNa_Keratinocyte-Supplementary_Figure_6_Differentially_expressed_genes_in_keratinocytes_under_IFNa_stimulation
Genes (106): ACE2, AIM2, APOBEC3G, APOL1, APOL2, APOL3, APOL6, ATP10A, B3GNT7, BST2, C1R, C1S, CMPK2, CXCL10, CXCL11, DDX60, DDX60L, DHX58, DTX3L, EIF2AK2, EPSTI1, ETV7, FYB1, GBP1, GBP4, GBP5, GIMAP2, GMPR, HELZ2, HERC5, HERC6, HSH2D, IFI16, IFI35, IFI44, IFI44L, IFI6, IFIH1, IFIT1, IFIT1B, IFIT2, IFIT3, IFIT5, IFITM1, IL7, IRF7, ISG15, KLHDC7B, LAMP3, LAP3, LGALS9, LMO2, MLKL, MX1, MX2, NLRC5, NMI, OAS1, OAS2, OAS3, PARP10, PARP12, PARP14, PARP9, PLAAT2, PLAAT4, PLEKHA4, PLSCR1, PNPT1, PSMB9, RASGRP3, RIGI, RNF213, RSAD2, RTP4, SAMD9, SAMD9L, SAMHD1, SECTM1, SHFL, SIDT1, SLC15A3, SP100, SP110, SP140L, STAT1, STAT2, SUSD3, TAP1, TDRD7, THEMIS2, TLR3, TNFSF10, TNFSF13B, TRANK1, TRIM14, TRIM21, TRIM22, TRIM5, TRIM69, TYMP, UBA7, UBE2L6, UNC93B1, USP18, XAF1

Column: jciinsight-8-172956-s163.xlsx-S7_DEG_-_IFNg_Keratinocyte-Supplementary_Figure_7_Differentially_expressed_genes_in_keratinocytes_under_IFNg_stimulation
Genes (1161): A2M, AANAT, AARD, ABCC6, ABLIM3, ACE2, ACKR3, ACKR4, ACP2, ACP5, ACRV1, ACSL5, ACSM3, ACSS1, ACTBL2, ADAM12, ADAMTS1, ADAMTS14, ADAMTS15, ADAMTS6, ADAMTS7, ADAMTS9, ADAMTSL3, ADAR, ADCY4, ADCY5, ADCY7, ADGRE5, ADGRG2, ADH7, ADM5, ADPRH, ADRB2, AGBL2, AIM2, AK4, AKAP12, AKIP1, AKR1C1, AKR1C2, AKR1C3, ALDH1A3, ALKAL2, ALOX12, ALPK1, AMPD3, ANK2, ANO4, ANXA2R, AOAH, APCDD1, APCDD1L, APLN, APOB, APOBEC3B, APOBEC3F, APOBEC3G, APOL1, APOL2, APOL3, APOL4, APOL6, AQP6, AREG, ARHGAP20, ARHGAP25, ARHGAP29, ARL14, ARL4C, ARL4D, ART3, ASAP3, ASB2, ASCL2, ATL2, ATP10A, ATP12A, ATP1B1, ATP1B2, ATP6V0A4, ATP8A2, AZIN2, B2M, B3GALNT1, B4GALNT2, BACH1, BAK1, BANK1, BARX2, BATF, BATF2, BATF3, BBOX1, BCAP29, BCAR1, BCL2L10, BCL2L11, BCL2L14, BDH1, BDKRB1, BDKRB2, BEST3, BGLAP, BHLHE41, BICD1, BMP6, BMP8B, BMX, BNIP5, BRINP1, BST2, BTG1, BTN3A1, BTN3A2, BTN3A3, BTNL9, C11orf96, C1QL2, C1R, C1RL, C1S, C1orf21, C1orf226, C1orf74, C2, C20orf141, C2CD4A, C2CD4B, C3, C4A, C4B, C4orf54, C5AR2, C7orf57, CA13, CACHD1, CACNA1A, CACNA2D1, CACNG4, CADM1, CADPS2, CALCRL, CALHM6, CAND2, CARD16, CARD6, CARHSP1, CASP1, CASP10, CASP4, CASP5, CASP7, CASP8, CAVIN2, CBR3, CCDC102B, CCDC125, CCDC134, CCDC148, CCDC177, CCDC3, CCDC68, CCDC85A, CCDC85C, CCDC9B, CCK, CCL2, CCL20, CCL22, CCL5, CCL7, CCL8, CCN1, CCN2, CCR5, CD248, CD274, CD38, CD40, CD47, CD53, CD7, CD74, CDC7, CDCP1, CDH8, CDK14, CDK18, CDK6, CEACAM1, CEACAM5, CEACAM6, CEBPD, CEMIP, CETP, CFAP20DC, CFAP58, CFAP99, CFB, CFH, CGAS, CH25H, CHD5, CHRD, CHRNA6, CHRNA9, CHRNB4, CHST1, CHST3, CHSY3, CIDEA, CIITA, CIMAP1B, CISH, CITED4, CLDN17, CLDN23, CLDN5, CLDN8, CLEC2B, CLEC7A, CLIC2, CLIC5, CMPK2, CNDP2, CNTNAP3, COBL, COL25A1, COL4A1, COQ8B, CPM, CPNE5, CPNE8, CPXM2, CREG2, CREM, CRISPLD1, CRISPLD2, CRTAM, CSF1, CSF2, CTNNBL1, CTSC, CTSE, CTSL, CTSO, CTSS, CX3CL1, CXCL10, CXCL11, CXCL17, CXCL9, CXCR1, CXCR2, CYB561D2, CYP1B1, CYP24A1, CYP2W1, CYRIA, DACT1, DCBLD2, DCDC2C, DDIT4L, DDO, DDX23, DDX60, DDX60L, DENND2B, DENND3, DEPDC7, DES, DEXI, DGKG, DGKI, DHRS2, DHX58, DIRAS2, DISC1, DISP1, DKK1, DLG1, DLL1, DLX2, DLX6, DMBX1, DNAJB5, DNASE1L3, DOC2B, DOCK10, DPEP2NB, DPF1, DPYD, DRC4, DSG4, DST, DTX3L, DYRK4, EBF4, EDARADD, EDIL3, EDN1, EDN2, EDNRA, EEF2K, EFNB2, EFR3B, EGFL6, EGR3, EHF, EIF2AK2, EIF4E3, ELOVL3, EML1, EML6, EMP2, ENC1, ENDOU, ENKUR, EPB41L4A, EPHA4, EPSTI1, ERAP1, ERAP2, ERG, ERI1, ERP27, ETV6, ETV7, EVA1A, EVA1C, EXOC3L1, EXPH5, EYA2, EZH2, FA2H, FABP3, FAM107A, FAM110B, FAM110C, FAM111A, FAM117B, FAM124A, FAM124B, FAM167B, FAM180A, FAM181B, FAM222A, FAM43B, FAM78B, FANCB, FAS, FBLN5, FBXL14, FBXL5, FBXO6, FCGR3B, FEM1C, FFAR2, FGF19, FGF2, FIGN, FLI1, FLRT3, FMNL2, FMO1, FN1, FNDC11, FOXA1, FOXC1, FOXN1, FPR1, FRMD3, FRMD4A, FSTL4, FYB1, FZD10, FZD5, FZD7, FZD8, G0S2, GABRB3, GABRQ, GAD1, GADD45A, GAL3ST2, GALNT12, GALNT5, GAS1, GBP1, GBP2, GBP3, GBP4, GBP5, GBP6, GBP7, GCA, GCLC, GCLM, GCNT3, GIMAP2, GIPC2, GJB2, GJB6, GLDC, GLI3, GLIS1, GLIS3, GLUL, GLYATL1, GLYATL2, GMPR, GNB4, GNG4, GPD2, GPER1, GPR132, GPR176, GPR39, GPR68, GPR85, GPRC5A, GPRC5B, GRAMD1B, GRAMD1C, GRAMD2B, GREB1L, GREM1, GSAP, GSDMC, GSDMD, H1-3, H2BC12L, H3C1, HAPLN3, HAS2, HAS3, HCAR1, HCAR2, HCAR3, HELB, HELZ2, HERC5, HERC6, HES5, HEXD, HHIP, HIBCH, HILPDA, HIVEP3, HLA-B, HLA-C, HLA-DMA, HLA-DMB, HLA-DOA, HLA-DPA1, HLA-DPB1, HLA-DQA1, HLA-DQB1, HLA-DQB2, HLA-DRA, HLA-DRB1, HLA-DRB5, HLA-E, HLA-F, HMCN2, HMGCLL1, HMSD, HOXC13, HPCA, HR, HRK, HS3ST2, HS3ST3A1, HS6ST3, HSD17B2, HSD3B7, HSF2BP, HSH2D, HSPA2, HTR1D, HTR7, HTRA3, HUNK, HYAL4, ICA1L, ICAM1, ICOSLG, ID1, ID3, IDO1, IFI16, IFI30, IFI35, IFI44, IFI44L, IFIH1, IFIT1, IFIT1B, IFIT2, IFIT3, IFIT5, IFITM1, IFITM3, IFNAR2, IFNK, IGFBP3, IGFL4, IGFLR1, IL11, IL12A, IL12RB1, IL12RB2, IL15, IL15RA, IL18BP, IL20, IL20RA, IL23A, IL24, IL31RA, IL32, IL33, IL33R, IL4I1, IL6, IL7, IL7R, ILDR1, INHBA, INHBB, INPP1, INPP4B, IRF1, IRF2, IRF7, IRF8, IRF9, IRS1, ISG15, ISG20, ISM1, ITGB8, ITGBL1, ITK, ITPKC, IVL, JADE2, JAK2, JCAD, JDP2, JSRP1, KANK1, KANK4, KCND3, KCNH3, KCNH5, KCNJ15, KCNJ2, KCNK10, KCNQ3, KCNS1, KCNS2, KCTD14, KCTD8, KDR, KIF12, KIF13A, KIT, KLF12, KLF15, KLHL3, KLHL6, KLK4, KMO, KRT12, KRT33A, KRT33B, KRT39, KRT7, KRTAP1-5, KRTAP19-1, KRTAP2-3, KRTAP2-4, KRTAP21-2, KRTAP3-2, KSR1, LACTB, LAMP3, LAP3, LBH, LGALS3BP, LGALS9, LGMN, LGR5, LHX9, LIFR, LINS1, LIPE, LIPH, LMO1, LMO2, LRAT, LRATD1, LRCH2, LRG1, LRRC2, LRRC25, LRRC38, LRRN4, LRRTM2, LSM12, LURAP1L, LY6D, LY75, LY96, LYN, LYPD1, LZTS1, MAN1A1, MAN1C1, MAOB, MAP3K3, MAP3K5, MAP6D1, MARCKSL1, MAT1A, MBP, MCF2L, MCUB, MDFIC, MDGA1, MEI1, MERTK, MEX3B, MFSD2A, MGAM, MICAL2, MICB, MID1, MLKL, MMAA, MMP1, MMP12, MMP25, MMP3, MORN1, MOV10, MPV17L, MRGPRE, MSRB1, MTCL1, MTHFR, MUC1, MUC16, MUC4, MVP, MX1, MX2, MYD88, MYO1G, MYOM3, MYPN, N4BP2L1, NAGS, NALF2, NAV2, NBN, NCF2, NCF4, NCOA7, NDRG4, NEFL, NEK7, NEU2, NEXN, NFAM1, NFATC2, NFKBIZ, NGB, NGEF, NHLH2, NKAIN1, NKPD1, NKX1-2, NLRC5, NMI, NNMT, NOCT, NOD1, NOD2, NOS1AP, NOS2, NOTCH4, NOX5, NPBWR1, NPFFR1, NPR3, NPTX2, NR4A1, NRAP, NRCAM, NREP, NRK, NRP1, NRP2, NT5C1B, NT5DC3, NTN1, NTRK2, NUAK1, NUB1, NUDCD1, NUP210, NYAP2, OAS1, OAS2, OAS3, ODC1, OGFR, OLFML2A, ONECUT3, OPN5, OPRD1, OR2I1, OSR1, OTUD4, OXTR, P2RY6, PABPC4L, PALD1, PALMD, PAPPA, PARM1, PARP10, PARP12, PARP14, PARP15, PARP8, PARP9, PATL2, PCBP3, PCDH18, PCDH7, PCDH9, PCDHB15, PCP4L1, PDCD1LG2, PDE4D, PDE4DIP, PDE7A, PDGFC, PDGFRA, PDP1, PDPN, PDZD4, PDZK1IP1, PELI2, PELI3, PHACTR1, PHEX, PHF11, PHLDB2, PIWIL1, PKHD1, PLA2G3, PLA2G4A, PLA2G4B, PLAAT2, PLAAT4, PLAT, PLCH1, PLCL2, PLEKHA4, PLEKHA6, PLEKHF1, PLEKHG7, PLK2, PLOD2, PLPP4, PLPPR5, PLSCR1, PLSCR4, PLXDC1, PMAIP1, PML, PMP22, PODXL, POM121L2, POU3F2, PPA1, PPARGC1A, PPP1R14C, PPP1R3G, PRAG1, PRICKLE1, PRKAA2, PRLR, PROCR, PRR9, PRRT2, PRRX2, PRSS35, PSG1, PSG3, PSG4, PSG5, PSG6, PSG7, PSG8, PSG9, PSMA4, PSMB10, PSMB8, PSMB9, PSME1, PSME2, PTGER2, PTHLH, PTPRO, PTPRR, PWWP3B, PXYLP1, PYGB, PYHIN1, PYY, RAB19, RAB20, RAB27A, RAB30, RAB5IF, RAD51AP2, RALA, RALB, RAPGEF5, RAPH1, RARB, RARRES1, RASGRP1, RASGRP3, RASSF10, RASSF2, RASSF9, RBBP8NL, RBM11, RBM24, RBM43, RBM44, RBM46, RBM47, RBP5, REELD1, REEP1, RELN, RFX5, RGCC, RGS17, RGS2, RGS7, RGS7BP, RHBDF2, RHCG, RHEBL1, RIGI, RIMS2, RIPK2, RIPK3, RNF114, RNF152, RNF19B, RNF213, RNF24, RORB, ROS1, RP1L1, RPTN, RSAD2, RTKN, RTKN2, RTL9, RTP4, RUNX2, S100A7, S100A7A, S1PR1, S1PR3, SAMD11, SAMD9, SAMD9L, SAMHD1, SBNO2, SCARA5, SCARF1, SCD5, SCG5, SCN9A, SCO2, SDC4, SDSL, SEC14L2, SECTM1, SELPLG, SEMA3A, SEMA3C, SEMA3E, SEMA5B, SEMA6D, SEPHS2, SERPINB1, SERPINB9, SERPINE1, SERPING1, SERTAD4, SETBP1, SFMBT2, SFTPA1, SH2B3, SH3BP2, SH3GL2, SHC4, SHE, SHFL, SHISA2, SHISA5, SIDT1, SIGLEC15, SLC12A7, SLC13A5, SLC15A3, SLC16A6, SLC17A8, SLC1A2, SLC1A3, SLC22A5, SLC24A3, SLC25A22, SLC25A28, SLC25A47, SLC26A4, SLC27A2, SLC27A3, SLC2A1, SLC2A3, SLC30A10, SLC37A1, SLC38A4, SLC40A1, SLC43A2, SLC46A3, SLC51A, SLC7A11, SLC9A2, SLC9A7, SLCO2B1, SLCO3A1, SLFN11, SLFN12, SLFN5, SLIT1, SLITRK6, SMAD6, SMTNL1, SNCB, SNTB2, SNX10, SOCS1, SOCS3, SOD2, SOST, SOSTDC1, SOX18, SOX4, SOX6, SOX9, SP100, SP110, SP140L, SPACA6, SPATA4, SPMAP2, SPMIP5, SPOCD1, SPP1, SPRY2, SPTB, SPTSSB, SRRM3, SSBP4, SSPN, SSTR2, SSUH2, ST3GAL5, ST6GALNAC5, ST8SIA1, STAMBPL1, STARD13, STARD5, STARD8, STAT1, STAT2, STAT3, STAT5A, STEAP4, STING1, STK31, STOML1, STON1, STON2, STRA6, STUM, STX11, SULT1A1, SYBU, SYNJ2, SYNM, SYNPO2L, SYT14, SYT16, TACR2, TAP1, TAP2, TAPBP, TAPBPL, TARS3, TBC1D30, TBX21, TBX3, TBX4, TCAF2, TCAIM, TCHHL1, TCP11L2, TDRD7, TEAD4, TEC, TEKT1, TENM2, TENT5C, TESK2, TEX29, TGFB2, TGFB3, TGFBR3, THEMIS2, THSD7B, TINAGL1, TIPE2, TLCD2, TLL1, TLR2, TLR3, TMEM121, TMEM140, TMEM158, TMEM217, TMEM239, TMEM255B, TMEM37, TMEM52B, TMEM62, TMIE, TMPRSS11A, TMPRSS11D, TMPRSS3, TMPRSS5, TMTC1, TNFRSF10D, TNFRSF11B, TNFRSF14, TNFRSF19, TNFRSF1A, TNFRSF1B, TNFSF10, TNFSF13B, TNS1, TOP1, TOX, TOX3, TP73, TPRN, TRAF3IP3, TRAFD1, TRANK1, TRERF1, TRIB2, TRIM10, TRIM14, TRIM15, TRIM17, TRIM2, TRIM21, TRIM22, TRIM25, TRIM38, TRIM40, TRIM5, TRIM55, TRIM56, TRIM69, TRPC6, TRPM6, TSLP, TSPAN15, TSPAN18, TTLL11, TUBA4B, TXK, TXLNB, TXNRD1, TYMP, UBA7, UBE2L6, UBR2, UBXN10, UGDH, UNC13D, UNC5B, UPP1, USP18, VAMP5, VEGFC, VGLL1, VIPR1, VPS9D1, VSIG10, VSNL1, VSTM5, VWA3B, WARS1, WDFY4, WDR17, WDR25, WDR62, WEE1, WNT10A, WNT10B, WNT16, WNT9B, XAF1, XIRP2, XRN1, ZBP1, ZBTB7C, ZC3HAV1, ZDHHC14, ZFP36L1, ZFP42, ZFP62, ZFPM2, ZFYVE28, ZMYND15, ZNF114, ZNF267, ZNF365, ZNF467, ZNF469, ZNF575, ZNF608, ZNF618, ZNF793, ZNF878, ZNFX1

Column: jciinsight-8-172956-s163.xlsx-S8_DEG_-_IL4_Keratinocyte-Supplementary_Figure_8_Differentially_expressed_genes_in_keratinocytes_under_IL4_stimulation
Genes (124): ADH7, ANO1, ANOS1, AQP11, AQP6, B4GALNT2, BMPR1B, BTBD3, C1QTNF1, CA2, CA3, CALHM5, CAPN14, CCL26, CD200R1, CH25H, CHN2, CHST7, CISH, COL4A4, CTSC, CYP26B1, CYP27B1, DAPK2, DOCK4, DPYD, DUOXA1, EDNRA, EGLN3, EML5, FAM110B, FAM124B, FGF1, FGL2, FZD10, G0S2, GABRA4, GATA6, GCNT3, HAS2, HAS3, HS6ST3, HSD3B1, HSPA6, ID3, IFIT2, IGFL4, IL13RA2, KCNH3, KCNJ12, KRTAP2-4, LBH, LOX, LOXL4, LRAT, LURAP1L, MAOB, MAP3K14, MEOX1, MMP7, MYO18B, MYRIP, NABP1, NFE2, NGB, NNMT, NOD2, NPBWR1, NTRK1, OSR1, P2RY1, PDCD1LG2, PKD2, PLSCR4, PMP22, PPP1R3C, PRKD1, PTCHD4, PWWP3B, RASGRP1, RFLNA, RGCC, RPTN, RUNX2, SEMA6D, SERPINB13, SERPINB3, SERPINB4, SFRP1, SH2D1B, SIDT1, SLC13A5, SLC24A3, SLC26A2, SLC47A2, SLC5A5, SLC6A4, SLC7A4, SLC8A1, SLC9A3, SLCO2A1, SOCS1, SOX21, SPMIP5, ST6GAL1, ST8SIA1, STAC, STUM, TCAF2, TENM2, TGM2, TGM3, THBD, THBS1, TNC, TNFAIP6, TNFRSF11A, TNIK, TPK1, TREML2, TTYH2, VSNL1, WBP1L, ZSWIM5

Column: jciinsight-8-172956-s163.xlsx-S9_DEG_-_IL13_Keratinocyte-Supplementary_Figure_9_Differentially_expressed_genes_in_keratinocytes_under_IL13_stimulation
Genes (74): ANO1, ANOS1, C1QTNF1, CA2, CA3, CAPN14, CCL26, CISH, COL4A4, CTSC, DAPK2, EDNRA, EML5, FAM110B, FAM124B, FGL2, FN1, FZD10, G0S2, GABRA4, GATA6, GCNT3, HS6ST3, HSD3B1, HSPA6, ID3, IGFL4, KCNJ12, LBH, LOXL4, LRAT, MAOB, MAP3K14, NABP1, NFE2, NNMT, NOD2, NTRK1, P2RY1, PDCD1LG2, PKD2, PMP22, PPP1R3C, PRKD1, PTCHD4, RASGRP1, RFLNA, RGCC, RPTN, RUNX2, SEMA6D, SERPINB3, SERPINB4, SFRP1, SH2D1B, SIDT1, SLC26A2, SLC9A3, SLCO2A1, SNAI1, SOCS1, SOX21, SPMIP5, ST6GAL1, ST8SIA1, TCAF2, TENM2, TGM3, THBS1, TNC, TNIK, TREML2, VSNL1, WBP1L

Column: jciinsight-8-172956-s163.xlsx-S10_DEG_-_IL17_Keratinocyte-Supplementary_Figure_10_Differentially_expressed_genes_in_keratinocytes_under_IL17_stimulation
Genes (36): ANKK1, B4GALNT2, BARX2, CCL20, CXCL1, CXCL2, CXCL3, CYP24A1, DEFB4A, FFAR2, FREM1, GPR68, IER3, IL36G, MAP3K8, NFKBID, NFKBIZ, NOD2, PDZK1IP1, PLA2G4D, PRRX2, RHCG, S100A12, S100A7, S100A7A, S100A8, SAA2, SERPINA9, SERPINB4, SPRR2A, SPRR2B, SPRR2F, TRIL, VNN1, ZC3H12A, ZC3H12C

Column: jciinsight-8-172956-s163.xlsx-S11_DEG_-_IL17_TNF_Keratinocyte-Supplementary_Figure_11_Differentially_expressed_genes_in_keratinocytes_under_IL17_TNF_stimulation
Genes (494): AARD, ABTB2, ACKR4, ACP3, ADAMTS15, ADAMTS4, ADAMTS7, ADAMTS9, ADGRF1, ADH7, ADRA1B, AHSG, AKAP12, AKR1B10, AKR1B15, ALDH1A3, ALOX15B, ALPK3, AMPD3, ANGPTL2, ANKK1, ANO1, AOAH, APCDD1, APCDD1L, APLN, APOBEC3A, APOL1, APOL2, APOL3, APOL6, AQP6, ARHGAP31, ARHGAP6, ARSF, ATP12A, ATP1B1, B4GALNT2, B4GALT1, BAHCC1, BCL2A1, BCL3, BDKRB1, BGLAP, BID, BIK, BIRC3, BMAL2, BMP6, BPGM, C11orf96, C1QTNF1, C1R, C1S, C2CD4A, C3, CA12, CA2, CAMK1G, CAMP, CBR3, CCL2, CCL20, CCL5, CD200, CD248, CD47, CD70, CD83, CEACAM1, CEACAM6, CES1, CFAP92, CFB, CGNL1, CH25H, CHI3L2, CHRNA3, CLDN14, CLDN5, CLIC6, CMPK2, CNGB1, COL12A1, COL22A1, COXFA4L3, CPNE5, CRISPLD2, CSF1, CSF2, CSF3, CTSS, CX3CL1, CXCL1, CXCL10, CXCL11, CXCL2, CXCL3, CXCL5, CXCL6, CXCL8, CYGB, CYLD, CYP1A2, CYP24A1, CYP2W1, CYP3A5, CYP7B1, DAPP1, DBP, DDR1, DEFB4A, DENND2B, DENND3, DEPP1, DKK1, DLX6, DNAH17, DPP4, DRAM1, DSG4, DTX2, EBI3, EDN1, EFNA1, EGLN3, ELF3, ELK3, ENDOU, ENKUR, EPHA4, EPHB2, ERO1A, ESM1, ETV7, FAM107B, FAM110B, FAM13C, FAM20A, FBLN2, FERMT1, FFAR2, FGD6, FLT1, FREM1, FRK, FUT2, FYB1, GBP1, GBP2, GBP3, GBP4, GCH1, GFPT2, GJB2, GLIPR2, GLUL, GPER1, GPR37L1, GPR68, GRIN2A, GUCY1A2, HAS1, HBEGF, HCAR2, HCAR3, HEPHL1, HES5, HIVEP3, HMGCS2, HS6ST3, HSPA6, HSPG2, ICAM1, ICOSLG, IER3, IFIH1, IFIT2, IFIT3, IFNAR2, IFNGR1, IFNGR2, IGF2, IKBKE, IL13RA2, IL15, IL17C, IL19, IL1A, IL1B, IL20, IL20RA, IL23A, IL24, IL2RG, IL32, IL36A, IL36G, IL4I1, IL6, IL7, IL7R, INHBA, INHBB, IRAK2, IRAK3, IRF1, IRF2, ITGAV, ITGB6, JCAD, KCNC4, KCND3, KCNJ12, KCNJ2, KCNK10, KCNN3, KIT, KLHDC7B, KLHL38, KLHL5, KMO, KREMEN2, KRT15, KRT81, KY, KYNU, L3MBTL4, LCE3A, LCN2, LCP1, LDLRAD2, LGALS2, LIF, LMO2, LOX, LPXN, LRAT, LRATD1, LRG1, LRRC32, LRRC38, LRRC4, LRRC55, LTB, LUM, LYN, MAK, MAP2K6, MAST4, MCF2L, MCHR1, MEOX1, MINPP1, MMP10, MMP12, MMP13, MMP7, MMP9, MPZL2, MRGPRX3, MRGPRX4, MSC, MTSS1, MYCBPAP, MYCL, MYO1G, N4BP1, N4BP3, NAMPT, NANOS3, NAV3, NDP, NES, NEURL3, NFKB2, NFKBIA, NFKBIE, NFKBIZ, NINJ1, NNMT, NOD2, NOS2, NPBWR1, NPFFR1, NPR1, NPTX1, NTN1, ODAPH, OLFM1, OLR1, OTUD1, PANX1, PAQR7, PARP14, PBX4, PCDH19, PDE4B, PDGFB, PDGFRA, PDK4, PDPN, PDZK1IP1, PDZRN3, PGLYRP2, PGLYRP4, PHACTR3, PHF24, PI3, PIPOX, PLA2G4C, PLA2G4D, PLA2G4E, PLAC8, PLAT, PLAU, PLAUR, PLEK2, PLEKHF1, PLEKHG7, PMEPA1, PML, PNRC1, POU2F2, POU3F1, PPARGC1B, PPP1R3G, PPP4R4, PRICKLE1, PRLR, PRMT8, PRR7, PRRX2, PRSS22, PSMB10, PSMB9, PTAFR, PTGER2, PTGES, PTP4A3, PTPRB, PTPRR, PTX3, RAB42, RAP1GAP, RASGRP1, RASSF10, RASSF4, RCSD1, RELB, RFLNA, RGCC, RHCG, RIPOR3, RNASE1, RND1, RNF152, RNF207, ROS1, RP1, RTKN2, RTP4, S100A12, S100A7, S100A7A, S100A8, S100A9, SAA1, SAA2, SALL2, SAMD9L, SBNO2, SCARA5, SCNN1D, SCNN1G, SCUBE3, SDC4, SEMA7A, SERPINA1, SERPINA10, SERPINA3, SERPINA6, SERPINA9, SERPINB1, SERPINB3, SERPINB4, SGPP2, SHISAL1, SLC11A2, SLC15A3, SLC16A9, SLC28A3, SLC2A6, SLC39A14, SLC39A8, SLC40A1, SLC44A4, SLC47A2, SLC5A5, SLC6A14, SLC7A2, SLITRK6, SMAD3, SMAD9, SMTN, SNCAIP, SOCS1, SOCS3, SOD2, SOSTDC1, SOX21, SPATA31F1, SPRR2A, SPRR2B, SPRR2D, SPRR2F, SQOR, SRGN, SSPN, ST3GAL1, ST8SIA4, STARD5, STAT5A, STEAP4, STOML1, STRA6, STX11, SUSD2, SYNGR3, SYNPO, SYT16, TAFA3, TCHHL1, TEX101, TFAP2B, TGFBR3, TGM1, TGM2, TICAM1, TICRR, TLR1, TLR2, TMC8, TMEM106A, TMEM132A, TMEM151A, TMEM171, TMEM221, TMEM52B, TMPRSS11A, TMPRSS11D, TMPRSS6, TNF, TNFAIP2, TNFAIP3, TNFAIP6, TNFRSF11B, TNFRSF1B, TNFRSF9, TNFSF10, TNFSF15, TNFSF18, TNIP1, TNIP3, TNNI2, TP73, TPPP3, TRAF1, TRAF3IP3, TRANK1, TRIB2, TRIM16, TRIM36, TRIM47, TRPM8, TSPAN2, TTC9, TYMP, USP54, VAV3, VNN1, WFIKKN1, WNT16, WNT4, WNT7B, XAF1, ZC3H12A, ZC3H12C, ZG16B, ZMYND15, ZNF267, ZNF385C, ZNF469, ZNF608

Column: jciinsight-8-172956-s163.xlsx-S12_DEG_-_TNF_Keratinocyte-Supplementary_Figure_12_Differentially_expressed_genes_in_keratinocytes_under_TNF_stimulation
Genes (399): ABTB2, ACKR4, ADAMTS7, ADH7, ADORA2B, ADRA1B, ADRA2A, AKAP12, AKR1B15, ALOX15B, ALPK2, ANKK1, ANKRD33B, ANO1, AOAH, APCDD1L, APLN, APOBEC3A, APOBEC3B, APOL1, APOL2, APOL3, APOL6, AR, ARHGAP31, ARHGAP6, ASPN, ATP12A, ATP1B1, B4GALNT2, B4GALT1, BAHCC1, BAMBI, BCL2A1, BCL3, BDKRB1, BEST4, BHLHE41, BID, BIRC3, BMP2, BPGM, C11orf96, C1QTNF1, C1R, C1S, C1orf74, C3, C5AR2, CAMK1G, CBR3, CCDC169, CCDC33, CCL2, CCL20, CCL5, CD200, CD47, CD70, CD83, CEACAM19, CFB, CGNL1, CHGA, CIMAP1B, CIMAP1C, CLDN14, CLDN5, CLEC7A, CLIC6, CMPK2, CNNM1, COL12A1, COL22A1, COL27A1, COL4A4, COXFA4L3, CRISPLD2, CSF1, CSF2, CTSS, CX3CL1, CXCL1, CXCL10, CXCL11, CXCL2, CXCL3, CXCL5, CXCL8, CYP1A2, CYP24A1, CYP2S1, CYP7B1, CYTH4, DDX60L, DENND3, DEPP1, DEPTOR, DGKI, DHRS3, DLC1, DNAH17, DPP4, DRAM1, DTX2, EFNA1, ELF3, EPSTI1, ETS1, ETV7, FAM107B, FAM110B, FAM13C, FAM153A, FBLN2, FBXO32, FERMT1, FETUB, FFAR2, FGD6, FNDC11, FREM1, G0S2, GATA2, GBP1, GBP2, GBP3, GBP4, GBP5, GCH1, GFPT2, GLIPR2, GPR150, GPR37L1, GPR68, GPRC5B, GRIN2A, GUCY1A2, HAS1, HBEGF, HCAR2, HCAR3, HEPHL1, HLA-DQA1, HLA-F, HMGCS2, HPDL, HSPA12A, HSPG2, ICAM1, IFIH1, IFIT2, IFIT3, IFNAR2, IFNGR2, IKBKE, IKZF2, IL15, IL17C, IL23A, IL2RG, IL32, IL36G, IL4I1, IL7, IL7R, INHBA, INHBB, IRAK2, IRF1, IRF2, ITGAM, ITGAV, ITGB6, JCAD, KCND3, KCNH3, KCNJ12, KLF15, KLHDC7B, KLHL38, KLHL5, KMO, KREMEN2, KRT15, KY, KYNU, L3MBTL4, LACC1, LCE3A, LCP1, LDLRAD2, LDLRAD4, LIF, LMO2, LPXN, LRG1, LRRC32, LRRC4, LTB, LUM, LYN, MAK, MAP2K6, MARCKSL1, MAST4, MB, MCF2L, MEFV, MINPP1, MMD, MMP13, MMP19, MMP28, MMP9, MPV17L, MRGPRX3, MRGPRX4, MSC, MT1G, MT1H, MTSS1, MX2, MYH3, MYO1G, N4BP3, NANOS3, NAV3, NEDD9, NEURL3, NFKB1, NFKB2, NFKBIA, NFKBIE, NINJ1, NOD2, NPR1, NPTX1, NTN1, NUAK1, ODAPH, OLFM1, OLR1, OTUD1, P3H2, P4HA3, PAOX, PARP12, PARP14, PBX4, PCDH19, PDE4B, PDE7A, PDGFB, PDGFRA, PDPN, PDZK1IP1, PEDS1, PGLYRP2, PGLYRP4, PHACTR3, PHF24, PLA2G4C, PLAC8, PLAU, PLAUR, PLCB2, PLEK2, PMEPA1, PML, PNRC1, POU3F1, PPP4R4, PRLR, PRMT8, PRRX2, PSMB10, PSMB9, PTAFR, PTGER2, PTGES, PTPRB, PTPRJ, PTPRR, PTX3, RARRES1, RASGRP1, RASSF10, RELB, RFLNA, RGCC, RGS16, RHBDL2, RHCG, RIPOR3, RNF152, RNF207, ROS1, RP1, RTP4, RUNX2, S100A12, S100A7, S100A7A, S100A8, S100A9, SAMD9L, SCARA5, SCNN1D, SDC4, SEMA3C, SERPINA1, SERPINA10, SERPINA3, SERPINA6, SERPINB1, SERPINE2, SGPP2, SH2D3C, SHISAL1, SLC15A3, SLC28A3, SLC2A6, SLC39A14, SLC41A2, SLC43A1, SLC44A4, SLC5A5, SLC6A11, SLC7A2, SLC9A2, SLCO5A1, SLITRK6, SNCAIP, SOCS1, SOCS2, SOD2, SOSTDC1, SPATA31F1, SPSB4, SQOR, SRGN, SSPN, STAT5A, STEAP4, STRA6, STX11, STYK1, SYNM, SYNPO, TAFA3, TAP1, TEX101, TGM2, TGM5, TLR1, TLR2, TMC8, TMEM106A, TMEM132A, TMEM52B, TMEM88, TMPRSS11D, TNF, TNFAIP2, TNFAIP3, TNFAIP6, TNFAIP8, TNFRSF11B, TNFRSF1B, TNFRSF9, TNFSF10, TNFSF15, TNFSF18, TNIP1, TNNI2, TPPP3, TPST1, TRAF1, TRAF3IP3, TRANK1, TRIM47, TRIM69, TRPM8, TYMP, USP18, USP54, VNN1, WNT10B, WNT16, WNT4, XAF1, ZBTB46, ZC3H12C, ZMYND15, ZNF239, ZNF267, ZNF469, ZP4

Column: jciinsight-8-172956-s164.xlsx-Figure_4-Unnamed_0
Genes (123): ADAMTS13, AKT1, ALOX15, ANXA1, ARG1, ATF2, BAD, BCL2, BCL2L1, BCL6, BIRC5, CBL, CCL2, CCL22, CCL26, CCND1, CDKN1A, CEBPB, CHUK, COL1A1, COL1A2, ELK1, EP300, FASN, FES, FGF2, FLNA, FN1, FOXO1, FOXO3, FSCN1, GAB2, GATA3, GTF3A, HIF1A, HLA-DRA, HMGA1, HMOX1, HSP90AA1, HSP90AB1, HSPA5, IL12A, IL13RA1, IL13RA2, IL18, IL1A, IL24, IL2RG, IL4R, IL6, IL6R, INPP5D, IRF4, IRS1, IRS2, ITGAX, ITGB1, ITGB2, ITGB3, JAK1, JAK2, JAK3, LAMA5, LCN2, LEF1, LIF, LTA, MAPK1, MAPK11, MAPK14, MAPK3, MCL1, MCM2, MMP1, MMP3, MMP9, MTOR, MUC1, MYB, MYBL1, NCOA3, NFIL3, NFKB1, NFKBIA, NOS2, PARP14, PIK3CA, PIK3CD, PIK3R1, PIM1, PML, POMC, POU2F1, PRKCZ, PTGS2, PTPN11, RASA1, RELA, RHOU, RORA, RORC, RPL3, S1PR1, SAA1, SHC1, SHPK, SOCS1, SOCS5, SOS1, STAT3, STAT5A, STAT5B, TCF7, TIMP1, TNF, TNFRSF1B, TP53, TWIST1, TYK2, VEGFA, VIM, XBP1, ZEB1
